Paper: PMC6748132
Gene lists read by software from the paper's tables and supplementary files (Rummagene). Names were converted to human gene symbols, whatever the organism studied; row order is not kept.

Column: 41418_2018_243_MOESM1_ESM.xlsx-Sheet1-Gene_symbol
Caption: mRNA profiles of PASMCs (normoxia) and their changes under hypoxia using NGS-based RNA sequencing (https://www.ncbi.nlm.nih.gov/geo/query/acc.cgi?acc=GSE**1**)  Supplemental data 1
Genes (387): GPN1, SEMA7A, CHD3, ZNF211, CD63, RNF19A, POLR3H, TMEM171, ITGAV, PGK1, IRAK1, CNOT8, HCFC1R1, S100A4, THYN1, DIAPH1, MEN1, SHMT2, MICAL1, MNMIP1, GPAM, PSMC3IP, ARL5A, GPATCH4, KRT8, MIA2, CXCL2, EML2, HIC1, RARRES2, SRPK2, ARLN, HNRNPC, C1orf198, PDXDC1, PPARD, SMUG1, SLC7A11, POLE3, TMEM9, PDE4A, LXN, SRGAP2C, CA9, FHL1, WWP2, GAS2L1, HARS1, CDC27, LYPLA1, CDV3, METTL23, BACE1, SLC7A2, NUDT22, F3, ANGPTL4, MAP2K5, TYMP, PAFAH1B2, EEF1A2, CTNND1, ADM, ALDOA, GATA2, C5orf24, RFLNB, PPFIA4, SLC39A9, HNRNPL, SLIRP, TIMP3, RBPJ, YAP1, PENK, AMOTL2, BBC3, CIZ1, HSP90AB1, UNC5B, XAF1, PLOD2, MYL12A, DNM2, TMEM45A, CACNB3, NARS2, UBA3, RIPOR1, TES, ANO10, NDUFS1, DYNC1LI2, AMZ2, MRPL55, THBS1, ITPRIP, SMC2, NR2F2, IGF2BP2, TARS1, SIGMAR1, RNF38, STC1, MORF4L2, CCN4, FLII, DHX40, CERS1, SMN2, HILPDA, CDK11B, ANXA3, SEMA4B, DAGLB, C8orf58, ZNF395, SRRM1, PRKRA, APLP2, APLN, ARPC4, POLL, TANK, ANG, MAGED4, TM7SF2, RNF146, VWA1, BNIP3, ZDHHC16, CIMAP1B, NFKBIZ, SUN2, RAB24, EPC1, ALDOC, AKR1A1, LSS, GAB2, DMPK, ZFAND1, ILRUN, SMG7, CSDE1, CLDN7, DDX11, TCOF1, B4GALT2, NFIL3, RAB34, MECOM, DGKD, CSRP2, PCMTD1, COXFA4L2, ARRDC2, ISLR, IFT20, RNASE4, PFKFB4, PRXL2A, LRRC20, ITGA2, NLRX1, GAPDH, YY1AP1, ELF4, MSMO1, OGA, BAX, PEX2, GIGYF2, ITPRIPL2, FZD6, P4HA1, TREM1, DTX3, MFAP5, HTATIP2, CWF19L1, SPAG4, CALU, SMAP1, ANKZF1, TMEM214, WDR5, MUC1, ANAPC15, CNIH2, PEG10, PTGES3, SLC2A5, SLC43A3, PSMA4, BASP1, CA12, TNIP1, SLC12A6, RAB43, THBS3, MT3, TRIM41, CASP8, PLEC, APP, CXCL3, MXI1, SERPING1, NABP1, KATNAL1, PARP3, NIF3L1, CORO1B, SMARCA2, NDRG1, RARA, FAM162A, PML, GSN, FLNC, PPP2R2D, CDK16, CNN3, AAGAB, SEC14L1, PDK1, TSC22D4, PRR7, AGTRAP, OSGIN2, STK25, NUSAP1, AK4, ZCCHC17, ATF3, ABLIM3, SEC24B, SCFD1, ADPRH, HMOX1, ASPH, TPI1, ASL, ANKRD42, NOL3, PKM, TBC1D14, EGR2, GPR146, LMNA, CIB1, SCAF8, PSMG2, GYS1, ODC1, GPI, ENO2, ZNF12, ZNF83, MXRA5, PFKFB3, SPON2, COXFA4L3, SCRN3, CEP120, NPPB, GALNT12, DACT1, PICALM, UBE2E3, TMEM230, H2BC5, SP1, IL6ST, SLC30A6, PGM1, RARRES1, CRABP2, ADD3, ELF1, GDF15, NPR3, RASSF8, UHRF1, PPHLN1, DCAF4, MTMR2, VPS16, INSIG1, PPP1R13L, SLC38A5, SCP2, MSH6, SLC11A2, C5orf46, DIDO1, CDC42SE2, ERO1A, HMGCS1, RNF14, TTC7A, MPP2, NCDN, ITPA, SEC31A, LENG9, TCEAL1, LTBP3, ADRM1, MOSPD3, SMIM3, CD109, GUK1, NREP, GANAB, KLHL7, LDAH, ACADVL, SPART, IL33, IDI1, BBX, FAM111A, SLC9A6, PSMG1, ACKR3, NTM, IGFBP3, TXNIP, SNURF, ZNF419, PTGIS, APTX, TNPO2, MARCHF7, TGFB1I1, CLIC3, TSKU, DAPK1, CPNE1, CAPN2, MDM2, ZCCHC10, RGS20, FLYWCH2, ARL6IP4, TMEM250, TPM1, PLAGL1, FGF11, ARPC2, CHLSN, HGF, AKT1S1, UBB, LTAP1, TGIF2, POP1, SYNPO, MCRS1, TRIB3, MAZ, DHRS3, RCC1, CCM2, ETS1, BMERB1, CREB3L4, SUCO, METTL9, KCTD11, ALDH2, NDRG3, CSRNP2, TXNRD1, SNCG, CHTF8, CCDC51, PTPN12, PRDX3, VEGFA, TMEM134, LDHA, SLC16A3, PTBP1, ACSS2
